Paper: PMC5129957
Gene lists read by software from the paper's tables and supplementary files (Rummagene). Names were converted to human gene symbols, whatever the organism studied; row order is not kept.

Column: oncotarget-07-39609.nxml--Gene_Symbol
Caption: associated to Notch1 expression, secreted proteins were classified using DAVID functional annotation tool (Table **3**)  Biological functionRegulation of organelle organizationCTCFLSETCFL1DSTMTORTMSB10Cytoskeleton organizationDAAM2KRT16KRT8SASS6Cell adhesionAPPCNTNAP1ICAM5NME1−NME2PCDH8THBS1VCLRegulation of cellular metabolic processTAF9SERPINA5Membrane OrganizationAHSGEndocytosisRegulation of cellular component sizeSPP1Response to organic substanceLATSKYNUVesicle mediated transportCell deathCLUPhospate metabolic processLATS2SMG1NME1PKN2
Genes (26): TAF9, CTCFL, SPP1, VCL, CLU, MTOR, AHSG, APP, NME1, PCDH8, CNTNAP1, SASS6, THBS1, TMSB10, SERPINA5, KRT16, KYNU, DAAM2, KRT8, ICAM5, CFL1, LATS2, SMG1, PKN2, DST, SET
